Gene lists read by software from the paper's tables and supplementary files (Rummagene). Names were converted to human gene symbols, whatever the organism studied; row order is not kept.

Genes (1616): AAK1, AARS2, ABCC3, ABCD1, ABR, ABTB1, ACAA1, ACAD9, ACBD3, ACBD5, ACLY, ACSL6, ACSS1, ACTA2, ACTMAP, ACVRL1, ADAM17, ADAMTS5, ADAMTS6, ADAMTSL4, ADAP1, ADARB1, ADCY2, ADCY4, ADGRE1, ADGRE2, ADGRE5, ADGRG3, ADGRL3, ADM, ADORA2A, ADPGK, ADRA2C, ADRB2, AFF4, AGGF1, AGO2, AGXT, AHNAK, AHR, AIF1, AIFM3, AK6, AKAP1, AKAP12, AKAP13, AKIRIN2, AKNA, AKR1C1, ALDH18A1, ALDH1B1, ALDH3B1, ALDH8A1, ALG14, ALG3, ALG8, ALKBH2, ANKRD11, ANKRD13D, ANKRD18B, ANKRD27, ANKRD28, ANP32A, ANPEP, ANTXR2, ANXA1, ANXA11, ANXA2R, ANXA8L1, AP3S1, AP5B1, APAF1, API5, APOBEC3H, APOBR, APOE, ARAF, ARAP1, ARC, ARF1, ARHGAP11A, ARHGAP30, ARHGAP4, ARHGAP45, ARHGAP9, ARHGDIB, ARHGEF1, ARHGEF10L, ARHGEF18, ARHGEF3, ARHGEF40, ARID3B, ARID4B, ARK2N, ARL8A, ARL8B, ARPC1B, ARPC3, ARRB2, ARRDC1, ARTN, ARV1, ASAH1, ASF1A, ASPM, ATF3, ATF4, ATG10, ATG16L2, ATG2A, ATG4D, ATL3, ATOSB, ATP11A, ATP2B1, ATP5F1A, ATP5F1E, ATP5IF1, ATP5MG, ATP6AP1, ATP6V0B, ATP6V0C, ATP6V1B2, ATP8B4, ATRNL1, ATXN10, ATXN1L, AURKA, AURKB, B2M, B3GALT6, B4GALT2, BAG3, BAIAP2, BAK1, BAMBI, BAX, BAZ2A, BAZ2B, BCL10, BCL2A1, BCL3, BCL6, BCL9L, BECN1, BET1L, BHLHE40, BICRA, BIN2, BIRC3, BLTP1, BLTP2, BLTP3B, BMF, BMP3, BMS1, BOP1, BRD10, BRD2, BRI3, BRIP1, BRIX1, BROX, BRWD3, BSCL2, BTG1, BTG2, BTN2A1, BUB1, BUB1B, C11orf21, C1RL, C1orf162, C2, C21orf58, C3AR1, C3orf38, C4B, C6orf62, C9orf40, CA5B, CAAP1, CACNA2D4, CACYBP, CAD, CALCOCO2, CALCRL, CAPG, CAPN2, CAPNS1, CARD19, CASP1, CASP8, CASP9, CASS4, CBL, CBLB, CBLL1, CBLN2, CBX1, CCDC34, CCDC47, CCDC57, CCDC71L, CCDC74A, CCDC88B, CCDC91, CCL23, CCL3, CCL3L3, CCL5, CCNA1, CCNA2, CCNB1, CCNB2, CCND3, CCNL1, CCNT2, CCT5, CCT6A, CD1D, CD244, CD276, CD300A, CD300C, CD300LF, CD302, CD320, CD33, CD44, CD53, CD55, CD63, CD68, CD7, CD70, CD79A, CD79B, CD83, CD96, CD99, CDC20, CDC25A, CDC42EP1, CDC42EP3, CDC42SE1, CDC50A, CDC6, CDC7, CDCA5, CDCA8, CDH11, CDK1, CDK4, CDKN1A, CDKN2A, CDKN2D, CDYL2, CEBPB, CEBPZ, CELF2, CENPE, CENPF, CENPH, CENPK, CENPM, CENPU, CEP250, CEP78, CFAP298, CFD, CFL2, CFLAR, CFP, CHCT1, CHD2, CHD9, CHEK1, CHEK2, CHERP, CHIC2, CHMP1B, CHMP2A, CHPF2, CHTF18, CIRSR, CKAP5, CKS1B, CKS2, CLC, CLCN7, CLEC2B, CLIC1, CLK1, CLK3, CLMN, CLTB, CLUH, CMAS, CMSS1, CMTM3, CMTM4, CMTM6, CNST, COG1, COG3, COL23A1, COL4A5, COL7A1, COL9A2, COMMD6, COQ10B, CORO1A, COTL1, CP, CPA6, CPD, CPE, CPEB4, CPNE5, CREB5, CREBRF, CRIP1, CRIP2, CRISPLD2, CRMP1, CSE1L, CSF1, CSGALNACT2, CSMD1, CSN1S1, CSNK1A1, CSNK1D, CSNK2A1, CSRNP1, CSTA, CSTF2, CTBS, CTNNB1, CTSA, CTSC, CTSD, CTSH, CTSK, CTSS, CTSZ, CUL1, CUL5, CXCL1, CXCL2, CXCL3, CXCL8, CXorf38, CYB561, CYBA, CYLD, CYP1B1, CYP4F3, CYRIA, CYSLTR2, CYTH1, CYTH4, CYTIP, DARS2, DAZAP1, DAZAP2, DBI, DCAF13, DCP2, DCUN1D3, DCUN1D5, DDB1, DDB2, DDI2, DDIT3, DDX1, DDX11, DDX59, DEF6, DEK, DELE1, DENND1B, DENND1C, DENND3, DENND5A, DENND6B, DEPDC1B, DERL2, DGKA, DGKD, DHFR, DHRS11, DHRS7, DHX33, DIAPH2, DICER1, DISC1, DKC1, DLAT, DLG5, DLGAP4, DLGAP5, DLX2, DMXL2, DNA2, DNAAF9, DNAH1, DNAJB14, DNAJB2, DNAJC4, DNAJC9, DNASE1L1, DNPH1, DOCK11, DOCK2, DOCK7, DOCK8, DOK2, DOP1A, DPEP2, DSC2, DSCC1, DSN1, DTYMK, DUSP10, DUSP2, DUSP22, DUSP3, DUSP5, DUSP8, DUT, DYNC2I2, DYSF, EAF1, EAF2, EBLN2, EBNA1BP2, ECHDC2, ECI1, ECI2, EEF1A2, EFHD2, EGR2, EIF1, EIF1B, EIF2AK1, EIF2S1, EIF3H, EIF5B, ELAVL1, ELF1, ELF4, ELMO2, ELMOD3, ELP6, EMB, EML3, EMP3, EP300, EPDR1, EPG5, EPHB4, ERCC6L, ERH, ERMN, ESR1, ESRRA, ESYT2, ETV3, EVI2A, EVI2B, EXOC8, EXOSC5, EZH2, F11R, F13A1, F5, FADS3, FAHD2A, FAM111A, FAM204A, FAM53C, FAM91A1, FANCI, FARSB, FAS, FBRS, FBXO11, FBXO4, FBXO42, FBXO45, FBXO7, FBXO8, FBXW4, FCER1G, FCGR1A, FCN1, FEM1C, FEN1, FES, FEZ1, FGL2, FGR, FH, FHL3, FIRRM, FKBP4, FLNA, FLT3, FMNL1, FN3K, FNDC3B, FNIP1, FOSL2, FOXC1, FOXN2, FOXN3, FOXRED2, FPR2, FRMD3, FRRS1, FTL, FURIN, FUS, FUT4, FYB1, FYRD1, G3BP1, GABARAPL1, GADD45B, GAR1, GART, GAS7, GBGT1, GBP2, GBP5, GCA, GCH1, GCSH, GDF15, GGNBP2, GGT5, GIMAP1, GIT2, GLA, GLIPR1, GLIPR2, GLRX5, GMIP, GMNN, GNAI2, GNPNAT1, GOLGB1, GOT2, GPATCH2L, GPATCH4, GPCPD1, GPR107, GPR155, GPR157, GPR160, GPR180, GPR34, GPR35, GPSM2, GPSM3, GPX1, GREB1, GRINA, GRIP1, GRIPAP1, GRN, GSN, GSPT1, GSTK1, GTF2H2, GUF1, GUK1, GYG1, GZMM, H2AC19, H2AX, H2AZ1, H2BC21, HACD3, HADH, HAPSTR1, HAUS3, HAUS5, HAUS6, HAVCR1, HAVCR2, HBA2, HBM, HBP1, HBS1L, HCAR2, HCAR3, HCK, HCLS1, HCST, HDAC2, HDAC5, HDAC7, HDHD3, HECA, HELZ, HERC3, HEXB, HEXIM1, HIBCH, HIC1, HIF1A, HIGD2A, HIPK1, HIPK3, HK3, HLA-C, HLA-E, HLTF, HLX, HM13, HMCES, HMGB1, HMGN5, HMMR, HNRNPA2B1, HNRNPA3, HNRNPAB, HNRNPF, HNRNPR, HOMER3, HOXB9, HP, HPDL, HPF1, HPRT1, HPS4, HS1BP3, HSD17B11, HSH2D, HSPD1, HSPE1, HTATIP2, IARS1, ICAM1, ICMT, ID2, IDS, IER2, IER3, IER5, IFI27L2, IFI30, IFITM2, IFNGR1, IFRD1, IFT38, IGFBP7, IGLL5, IKBKG, IL10RA, IL12RB1, IL13RA1, IL17RA, IL1R2, IL1RAP, IL1RN, IL6, IL6R, IMMT, INCENP, INHBA, INPP5A, INPP5D, INPPL1, INSIG1, IQSEC2, IRF1, IRF2BP1, IRF2BP2, IRGQ, IRX3, ISOC1, ISOC2, IST1, ITGA2B, ITGA5, ITGAL, ITGAM, ITGAX, ITGB2, ITM2B, ITPRIP, ITPRIPL1, JAG1, JDP2, JMJD1C, JMJD6, JUN, JUNB, KAT5, KBTBD8, KCNAB2, KCNE3, KCNH2, KCNQ1, KCTD10, KDM1A, KDM2A, KDM6B, KHNYN, KHSRP, KIAA1217, KIF11, KIF15, KIF20B, KIF23, KIF24, KIF26B, KIFAP3, KIFC1, KIZ, KLF1, KLF13, KLF2, KLF6, KLHDC3, KLHL2, KLHL24, KLHL36, KLHL5, KMT2E, KNSTRN, KRAS, KRT17, KRT80, KYNU, LACTB, LAMP2, LAMP5, LAMTOR4, LAPTM5, LASP1NB, LAX1, LCP2, LETM2, LFNG, LGALS1, LGALS3, LGALS8, LIG1, LILRA2, LIMD2, LIMK1, LITAF, LMNB2, LOC102724159, LOC102724971, LPAR2, LPAR4, LPCAT3, LPL, LPP, LRCH4, LRMDA, LRPAP1, LRPPRC, LRR1, LRRC25, LRRC58, LRRCC1, LRRFIP1, LST1, LTB4R, LTC4S, LTF, LUZP1, LYAR, LYST, LYZ, M1AP, MAD2L1, MAFB, MAFF, MAFG, MAGOHB, MALSU1, MAMDC2, MAML1, MAN2B1, MAN2B2, MANBA, MAP1LC3B, MAP2K3, MAP3K11, MAP3K2, MAP3K6, MAP3K8, MAP7D1, MAPKAPK3, MARCHF1, MARCHF2, MARCO, MARF1, MARK2, MAX, MAZ, MBD6, MBNL1, MBOAT7, MBP, MCEMP1, MCL1, MCM2, MCM3, MCM6, MCM7, MCM8, MCOLN1, MCTP1, MDGA1, MED15, MED24, MEF2D, MEI1, MET, METTL13, METTL22, MFAP1, MGAM, MGRN1, MGST3, MIA2, MIDEAS, MIDN, MIF, MINPP1, MIPEP, MIS18A, MKNK1, MMP19, MMP24OS, MMP25, MNDA, MPC2, MPHOSPH6, MR1, MROH1, MROH7, MRPL12, MRPL17, MRPL3, MRPL32, MRPL37, MRPL39, MRPS17, MRPS2, MRPS26, MRPS7, MRPS9, MRTFA, MRTO4, MS4A4E, MS4A6A, MS4A7, MSH2, MSH6, MSN, MT-ATP8, MT-CO1, MT-ND2, MT-ND4, MT-ND4L, MT1F, MTARC2, MTHFD1, MTMR10, MTMR4, MTMR9, MTPAP, MVP, MXD1, MXRA7, MYADM, MYBBP1A, MYC, MYLIP, MYO1F, MYO1G, MYO5A, MYO7B, MYOM1, MYRF, NABP1, NADK2, NAMPT, NASP, NAT10, NATD1, NBEAL2, NBPF9, NCAM1, NCAPD2, NCAPG2, NCAPH, NCF1, NCF2, NCF4, NCKAP1L, NCKAP5L, NCOA3, NCOA5, NDC1, NDC80, NDST1, NDUFAB1, NDUFAF6, NDUFB6, NECAP1, NECTIN4, NELFCD, NEMP1, NETO2, NEU1, NFAM1, NFIL3, NFKB2, NFKBIA, NFKBIB, NFKBIE, NFKBIZ, NHERF1, NHSL2, NIBAN3, NIN, NINJ1, NKG7, NLRP1, NME4, NMNAT3, NOC3L, NOL3, NOLC1, NOP14, NOP56, NOP58, NOTCH2NLC, NOVA1, NPC2, NPEPPS, NPM2, NRIP3, NSD2, NT5C2, NT5DC3, NUCLEOLIN, NUDC, NUDCD3, NUDT16, NUFIP2, NUP107, NUP205, NUP214, NUP62, NUSAP1, NXF1, NXPE3, ODF2, OGA, OLIG1, ORC3, ORC4, OS9, OSBPL5, OSCAR, OSGIN2, OSTF1, OTUD1, OXCT1, P2RX4, PA2G4, PADI4, PAFAH1B1, PAFAH1B3, PAFAH2, PAICS, PAK1IP1, PAN3, PARP1, PARVG, PCCB, PCDHB9, PCDHGA6, PCF11, PCNA, PCNX1, PDE1B, PDE4DIP, PDE8A, PDIK1L, PDK1, PDLIM7, PDXK, PELI1, PEX39, PFAS, PFDN5, PFKFB3, PGAP4, PGPEP1, PHF1, PHF21A, PHF6, PHLDA1, PI4K2B, PIGT, PIK3IP1, PIK3R5, PILRA, PIM2, PIP4P1, PIP5K1C, PITPNM1, PIWIL4, PKIB, PKIG, PKP4, PLAU, PLAUR, PLB1, PLCB2, PLCD3, PLCH2, PLCL1, PLD3, PLD6, PLEC, PLEK, PLEKHG3, PLEKHM1, PLEKHN1, PLEKHO1, PLEKHO2, PLK2, PLK3, PLK4, PLP2, PLPPR2, PLSCR3, PLXNB2, PMAIP1, PNPLA2, PNRC1, POLA1, POLD1, POLD2, POLD4, POLDIP2, POLE2, POLE3, POLR1B, POLR1G, POLR2E, POLR2F, POLR3K, POMGNT2, POMT2, PPA2, PPARG, PPARGC1A, PPIL1, PPIL4, PPM1A, PPM1G, PPM1M, PPME1, PPP1R15A, PPP1R15B, PPP1R18, PPP1R2, PPP4R3A, PRAM1, PRDM1, PRDX5, PREX1, PRF1, PRICKLE1, PRIM1, PRKAA1, PRKAR1B, PRKAR2B, PRKCA, PRKCD, PRKDC, PRLR, PRMT2IP, PRMT3, PRMT5, PRMT6, PROK2, PRPF4, PRPS2, PRR13, PRR14, PRUNE1, PSMA4, PSMD14, PSME3, PSMG1, PSTPIP1, PTAFR, PTEN, PTGDS, PTGER4, PTGES3, PTGFRN, PTGS2, PTK2B, PTK6, PTP4A1, PTPA, PTPN22, PTPN23, PTPN6, PTPN7, PTPRC, PTTG1, PTX3, PUS1, PUS7, PXMP2, PYCARD, PYCR1, PYHIN1, PYURF, QSOX1, R3HCC1L, RAB10, RAB11A, RAB11FIP1, RAB20, RAB32, RAB4B, RAB5IF, RAB8B, RABAC1, RABGGTA, RAC2, RACGAP1, RAD21, RAD51, RAG1, RAG2, RALGAPA1, RALGDS, RAN, RANBP1, RANBP10, RAP2C, RARA, RARS1, RASGRP4, RASSF2, RASSF4, RBM22, RBM23, RBM33, RBM39, RBM7, RBMS1, RBMS2, RBPJ, RCAN3, REL, RELA, RELB, RELT, RENBP, REXO2, RFC3, RFC4, RFC5, RFLNB, RFNG, RFX8, RGS19, RHOB, RHOG, RHOQ, RILPL2, RIMS3, RIN1, RIN3, RINL, RIOK3, RIPK2, RIPK3, RIPOR2, RIT1, RMI1, RMND5B, RNASET2, RNF10, RNF11, RNF166, RNF175, RNF19B, RNF7, RO60, ROCK1, RPA1, RPA4, RPGRIP1L, RPP40, RRM1, RRP1, RRP1B, RRP9, RRS1, RTN4, RUSC2, RUVBL1, RUVBL2, RYR3, S100A10, S100A11, S100A12, S100A8, S100A9, S100B, S100P, S1PR3, SAC3D1, SACK1D, SAE1, SAMD8, SARAF, SASS6, SAT1, SAT2, SBF2, SBNO2, SCO1, SCUBE1, SEH1L, SEPHS1, SERBP1, SERINC1, SERPINA1, SERPINB2, SERTAD1, SERTAD2, SESN1, SESN2, SESTD1, SF3B1, SF3B3, SFXN2, SFXN3, SGMS2, SGO2, SH2D4B, SH3BGRL3, SH3BP1, SH3BP2, SHMT1, SIGIRR, SIGLEC14, SIGLEC16, SIGLEC9, SIGMAR1, SIRPA, SIRPB1, SIRPB2, SKA3, SKI, SLA, SLC11A1, SLC12A6, SLC15A3, SLC16A3, SLC16A5, SLC19A1, SLC24A4, SLC25A15, SLC29A1, SLC2A3, SLC30A1, SLC30A7, SLC36A1, SLC38A12, SLC38A5, SLC3A2, SLC49A3, SLC4A1, SLC5A6, SLC66A1, SLC67A1, SLC6A6, SLC75A1, SLC7A11, SLC7A6, SLC8B1, SLC9A8, SLC9D1, SLCO3A1, SLCO4C1, SLFN12L, SLITRK4, SMAD9, SMARCA4, SMARCB1, SMC1A, SMC2, SMC3, SMIM10, SMIM29, SMIM3, SMOC2, SMOX, SMS, SMYD2, SNAI1, SNAI3, SNAPC2, SNN, SNRK, SNRPE, SNX27, SNX29, SOCS1, SOCS3, SOS2, SOX12, SOX13, SP100, SP140, SPAG17, SPAG9, SPATA2, SPATA2L, SPC24, SPDL1, SPI1, SPOPL, SQOR, SQSTM1, SRGAP1, SRGAP3, SRGN, SRRD, SRSF1, SSB, SSH1, SSRP1, ST3GAL4, ST6GAL2, ST6GALNAC2, ST8SIA4, STAB1, STAC3, STAT6, STING1, STK10, STK17B, STK25, STK39, STK4, STMN1, STRADB, STS, STX11, STX3, STX5, SUPT16H, SURF1, SUSD1, SUSD6, SUZ12, SYS1, TACC1, TAF15, TAGAP, TAGLN, TAGLN2, TANK, TAPBP, TARP, TASL, TAX1BP1, TBC1D2, TBC1D25, TBC1D2B, TBC1D30, TBCB, TBCD, TBL1Y, TBX1, TBX19, TCEAL9, TCF3, TCIRG1, TCN1, TCOF1, TCP11L2, TEC, TEDC2, TENT5A, TET2, TFAP2E, TFAP4, TFE3, TFEC, TFR2, TGFB1, TGM5, TGOLN2, THAP6, THEM6, THEMIS2, THOC6, THOP1, TICAM1, TIMELESS, TIMM13, TIMP1, TIMP2, TIPARP, TK2, TLE4, TLR2, TLR4, TLR5, TM6SF1, TMED5, TMEM120A, TMEM14C, TMEM154, TMEM167B, TMEM170B, TMEM176A, TMEM176B, TMEM191B, TMEM231, TMEM237, TMEM255B, TMEM39A, TMEM71, TMF1, TMIGD3, TMPO, TMSB10, TMSB4X, TMTC2, TMUB2, TNF, TNFAIP2, TNFRSF10B, TNFRSF10D, TNFRSF1B, TNFRSF4, TNFSF13, TNFSF9, TNIP1, TOM1, TOMM5, TONSL, TOP2A, TOP2B, TP53INP2, TP53RK, TPGS2, TPM3, TPM4, TPP1, TPR, TPRKB, TPSB2, TPX2, TRAF3IP3, TRAF4, TRAP1, TREM1, TRERF1, TRIB1, TRIB2, TRIM10, TRIM29, TRIM38, TRIM7, TRIM8, TRIP13, TRPV2, TSC22D2, TSC22D3, TSFM, TSLIG3B, TSPAN2, TSR1, TST, TTC19, TTC27, TTLL12, TUBA1A, TUBA1B, TUBB, TWF2, TXNL1, TYMP, TYMS, TYROBP, U2AF2, UBA2, UBAP1, UBC, UBE2C, UBE2D1, UBE2H, UBE2Q2, UBE2V2, UBE2W, UBTD1, UBTF, UBXN6, UFM1, UGGT1, UHRF1, UIMC1, ULK1, UNC119, UNG, UPP1, UQCC2, URB2, UROD, USP1, USP4, UTP4, UTRN, VAMP2, VASP, VAV1, VBP1, VCAN, VCPIP1, VDAC1, VDAC2, VDR, VIM, VKORC1L1, VLDLR, VPREB3, VPS9D1, VRK2, VSIR, VWA3B, VWA7, WAS, WASHC2A, WASHC2C, WBP1, WDFY2, WDHD1, WDR26, WDR45B, WDR49, WDR5, WDR76, WEE1, XRCC2, XRCC5, YAF2, YEATS4, YPEL5, YWHAQ, ZBTB10, ZBTB11, ZBTB12, ZBTB17, ZBTB20, ZBTB34, ZBTB47, ZC3H12A, ZCCHC7, ZFAND2A, ZFAND5, ZFC3H1, ZFP36, ZFYVE1, ZMAT3, ZMYM6, ZMYND19, ZNF146, ZNF185, ZNF267, ZNF367, ZNF394, ZNF467, ZNF513, ZNF516, ZNF541, ZNF573, ZNF584, ZNF655, ZNF664, ZNF699, ZNF746, ZNF800, ZNFX1, ZSWIM8, ZW10, ZWINT, ZXDC, ZYX, ZZEF1
Column: mmc2.csv--Symbol

Genes (5): FAT1, ME1, ME2, ME3, PCDHGB7
Column: mmc3.xlsx-Top_30_percent_genes_per_module-Module

Paper: PMC11866517 (part 1 of 4)
